Source: Rummagene, which extracts columns of genes from supplementary tables. Genes are given as human symbols even where the study used another organism, and not in the table's order.

Genes (9): PLIN2, FGF21, CIDEA, CYP51A1, FASN, DHCR24, ACSL1, ACLY, PLIN3
Column: pbio.3001522.s011.xlsx-Figure_7-Unnamed_1
Caption: p < 0.01, and “***” indicates p < 0.001. Raw data are given in **S1 Excel**  The raw data of statistical results.(XLSX)  Click here for additional data file

Genes (6): ACLY, LPL, ACSL1, FASN, PNPLA2, CD36
Column: pbio.3001522.s011.xlsx-Figure_S1-Unnamed_21
Caption: p < 0.01, and “***” indicates p < 0.001. Raw data are given in **S1 Excel**  The raw data of statistical results.(XLSX)  Click here for additional data file

Genes (14): CIDEC, FABP4, CIDEB, FABP2, PLIN3, FABP3, PLIN5, PLIN1, CIDEA, CD36, PLIN4, FABP1, PLIN2, FABP5
Column: pbio.3001522.s011.xlsx-Figure_S3-Unnamed_1
Caption: p < 0.01, and “***” indicates p < 0.001. Raw data are given in **S1 Excel**  The raw data of statistical results.(XLSX)  Click here for additional data file

Genes (1114): SDC4, PDX1, SLC35D2, SLC6A2, GLUD1, CD68, TSPAN8, CDH23, CACNB3, RORC, RGS3, GPHA2, NOTUM, TAT, NFE2, COL4A4, LBX1, EVA1A, HAAO, PECR, NFKBIZ, KCNJ12, FN3K, RIOX1, BCL11A, NFKBIA, CCL20, UNC13D, HCAR3, ABCC11, MYORG, CNKSR1, PRR15L, HLX, NPAS2, ZNF600, ID1, RGMA, APOA4, APOC3, ALX4, PKLR, RINL, IL11, RNF149, GAS2, PHYHIPL, SCN5A, SP5, LAD1, FTL, EFNA2, CSF3R, CKMT2, SULT1A4, DQX1, CREB3L1, CRLF1, LHX2, ATP2B2, RHBDL2, SPHK1, CCDC154, CP, SERPINB1, ABCC6, PLIN4, ALB, KCNA2, TNFAIP3, SOAT2, SDC1, CEBPA, ADGRG6, SLC35A4, FAM78A, EFHD1, EMILIN3, SLC34A3, CCDC184, TBX1, PRAF2, HOXB7, SLC17A2, BCL2A1, GARIN5A, LYPD2, MYADML2, KLHDC9, F5, EIF1AY, TMEM184A, CPPED1, CCDC152, HAP1, STAP2, SCNN1A, HRCT1, FREM2, SLC22A11, MPV17L, SFN, ELK1, KYNU, GFRA3, HPR, SPATA21, NES, LDLR, HOXC11, IGSF23, PVALB, C4BPB, JAG2, CRIPTO, F7, PITPNM2, DYNLT4, SHANK2, ATP10A, GPR50, SP140L, PRKCB, TNFRSF10A, SYT9, PHF24, ELF5, NRXN2, TGFBI, SOX9, TNFSF12-TNFSF13, OLFML2A, TTR, GRAP, DNAAF8, ZNF334, GPER1, MOGAT2, SULT2A1, NWD2, SERPINF2, LINGO1, NYNRIN, ADCY5, TMEM278, CPLX2, SEMA3B, TRAM2, PALMD, C8B, CIMAP1B, SERPIND1, ENPP3, RTL5, CYB5A, CD81, APOC1, MLKL, RHBG, CLIC3, TNNI1, HMX1, SAA2-SAA4, ZNF556, GLIPR1, UGT2A3, SP100, ITGA10, ARHGAP18, BATF, HGD, PLEKHA6, ABCB6, ASGR2, GLB1L2, SUSD2, MAOB, CPN1, GLTPD2, LSAMP, HOXD1, TUBA8, FOXJ1, SLC8A1, AZGP1, MGST1, ZNF347, APOA2, TMEM37, FAM124A, HCN2, FILIP1L, WNT5B, AOX1, SLX1B, SCN1A, FBXO6, PSD4, FGB, SYNE4, TBX4, TNK1, NAT8, VASN, NCF2, PSME2, STMN2, PRR15, BCAS1, COL5A3, OSGIN1, LDLRAD1, KRT18, ULK4, APOH, SLC40A1, ANXA13, UGDH, DPYSL5, HFE, SRARP, HYAL1, SMLR1, KCNV1, ERRFI1, GPT, TMEM130, ADGRG1, DLK1, SLC22A9, SULT1A1, ZNF558, ATP2B3, DGKG, ITGB2, TMEM132E, AGFG2, PTPRN2, BTBD19, ASXL3, TINAGL1, SMIM24, TMEM106A, FXYD5, CLCN4, FN1, MEST, EPCAM, LGALS7B, CRMP1, COL27A1, UNCX, NFATC1, LDOC1, KLHL14, POU2AF3, KCNN2, DNAJC15, CCN2, LTBR, SQOR, MYO1A, ANPEP, SNPH, EPHA1, ESRRB, TNS2, SERPINC1, CACNA1B, FMO5, CRB3, PAH, SAT1, OBSCN, LGALS2, ARSI, ELF3, CCL16, ABCG5, PARP10, NAV2, DRAM1, C3, ERBB3, LEAP2, MAT1A, IGF2, RELN, SGK2, ADH4, FBXO43, VASH1, ALDH4A1, CCBE1, MMD, KLHDC7A, USP9Y, PLIN2, APOL6, TCIM, LONRF2, KCNJ10, MC1R, IL7, ASB2, MOGAT3, SPP1, AREG, ITIH2, CLDN19, DCDC2, PKD1L2, IRS2, C4BPA, JPH3, EEF1A2, AKR1B15, CBFA2T3, RGL3, GALNT14, MGST2, UPK3A, S100A4, LRFN1, INPP5D, CXCL5, ANG, CEMIP2, RXFP4, AKR1D1, SEC16B, PTP4A1, ORM1, AMDHD1, PPL, CYP2W1, SPTB, MLH1, ARSB, LIPC, KANK4, KCNN1, KPNA7, ACOX2, CEBPD, PSMB8, IRX6, FGA, FERMT1, PRAG1, ATP8B1, RTN4RL1, LEMD1, HK1, WNT3A, AKR1B10, SH3BP4, FAM3B, MAN1A1, P2RX5, SERPINA7, KRT23, IL17RE, COL9A3, ZNF595, C20orf204, IFI35, PAMR1, CCKBR, NEDD4L, SYT14, RNASE4, FUT6, LAIR2, ZNF626, IGSF9, FTCD, A1CF, HPD, RNF43, PARP14, VNN1, BHMT2, TAS1R1, PHLDA1, TAPBPL, SOCS1, GAL3ST2, ZBTB22, LMX1B, DNAH10, CILP2, NPM2, SAA4, VIL1, NOTCH3, FAM114A1, SLC5A5, LRG1, CACNA1G, INHBC, SERPINA1, ZNF43, SEMA7A, APOA5, ZNF681, BTBD16, A2M, ANGPTL1, TLDC2, HEPACAM, IL17RB, SHANK1, MIXL1, AMBN, TAGLN3, CYP24A1, MPZ, UNC5C, BARX2, TFAP2A, CYP21A2, NKX2-5, ITGA7, ST6GAL1, LPAR6, EFCAB12, EPOP, RPS4Y1, NPR2, HSPA1A, NPTX1, CHST13, PIEZO2, RASGRF2, TNS4, CA9, BACE2, SOX18, COL1A1, CTSZ, SLC6A17, ZNF518B, PAX8, TMEM139, CTHRC1, MATN3, S100A3, FOXF1, EMX2, ADGRL1, C4B, IQSEC2, HEYL, IRF2, MSI1, IGSF21, FCER1G, HOXA7, PDZK1, POTEF, CD79A, CXCL8, FABP1, SHISA7, CXCL2, ZNF563, RAB42, PTPRZ1, ETV4, GSDMD, TLX2, MIMS2, AR, MT2A, SLCO2B1, CFI, PLP2, MPZL2, PROC, GNAO1, SOWAHC, S100A1, H3C3, SESN3, PITPNM3, UNC93A, TNFRSF14, KCNMB3, ATP1A3, RIPPLY1, CPSF4L, SLC22A31, AIFM2, MYL9, SIX2, FZD10, MAMLD1, COL6A1, ITGB5, DYRK1B, HOXB6, LGALS7, DDC, PRRT4, MBL2, PIANP, NFATC2, ZNF114, PLEKHG4B, UTS2R, CHDH, HOXC6, SUSD3, SLC19A3, C2, IDH1, AGR2, FZD5, IGFBPL1, ATP1B2, LCN2, TTYH1, PARP12, BTBD6, KCTD14, MDGA1, ZNF69, GLI2, CPN2, NKD1, SORL1, SARDH, TAPBP, GASK1B, PIGZ, RARRES2, C2orf72, THBS1, C8A, TF, CHST2, PCDH17, CXXC4, S100A16, SLC17A9, ALDH1A1, CTSC, DIO1, ANO3, ZNF878, TM4SF4, SH3RF2, EPAS1, CHRDL1, FNDC3B, NR5A1, PSMD5, C5, ADGRB1, CSRP1, SULT1A3, ZNF331, COL9A2, HOXC10, TRPV2, TRHDE, RBM24, APOA1, FANCF, PITX3, KLK1, PIWIL2, FBXL7, SH3RF3, CYP4F12, ICAM1, FAM50B, CD74, ZFY, ANXA4, CD22, LY6D, ACSL5, GFY, MSX2, DPYSL3, FA2H, LYPD1, MCTP2, DNAH17, GRAMD2B, PON2, PLPPR1, MFNG, SERPINA10, TESC, MPP2, PCYT2, CYP4F22, TMC8, APOM, TSPAN18, TNFSF13, DDO, AQP11, SSTR3, CPA4, SLC39A14, SERPINA11, JAG1, TRIM74, TBC1D8, NOS3, GABRE, NINJ2, FGD1, GOLT1A, TGFBR2, KIF26A, AOC3, H2BC12, KIF19, SHH, AFP, AXIN2, GPX2, ERBB4, FAT1, F11, FXYD2, PALD1, PCDHGB1, DKK1, MAB21L4, SLC7A8, SP6, EPO, ANGPTL8, CTXND1, LCAT, XYLT1, APOC2, CPED1, SLC6A11, GCNT3, TBL1Y, ADAMTSL4, HOXC12, KISS1R, MYOM3, OLFM1, CRTAC1, GPR85, CELF2, SERPINB8, TDRP, TBC1D3C, ANKS4B, CALHM2, EPHB2, SPRY4, NLGN4Y, SLC2A9, BMP4, EPS8L2, SLC26A1, ZC3H12A, STAC2, MT1E, PREX1, DEFB1, PKP3, NAGPA, NEDD9, SELENOP, TNNC2, SP110, PECAM1, OAS1, MBOAT4, TMPRSS9, EMILIN1, HOXA13, GIPC3, MSC, MIA2, LRRC4B, SLC38A5, ASB4, JMJD8, MAP1A, PDE6G, UBE2QL1, NXPH4, HOXC8, MX2, SPMIP6, UGT2B7, HLF, C9orf152, CARD9, MIOX, GMPR, ASB9, MASP2, TGFA, TUBB3, GLDC, CTSA, PKNOX2, SSUH2, PNMA6A, HNMT, GCKR, LIPE, APOL1, ZG16B, LIF, OSMR, CCND1, EVPL, C19orf33, CSPG4, DPEP1, SULT1A2, CYP4F11, PLLP, COL4A2, ZNF544, GNMT, GSPT2, ZNF625, EPDR1, SLC22A7, ANKRD1, GLYCTK, RASSF4, ESPN, F10, ZBTB7C, TRNP1, INA, CLDN2, SLC5A9, CEMIP, MAGEL2, NR1H4, CRIP1, CYP1B1, AGMAT, ADH6, SLC7A10, TAFA5, TMEM45B, RIMS4, FMNL3, UBA7, ZNF486, NAV1, CHADL, NRG2, PCDHB16, PHOSPHO1, KALRN, NR0B2, CD248, C6, KIF1A, MUC15, PON3, PRAP1, KRT15, PRODH2, IL1R1, DGAT2, HOXB13, CPNE7, DTX1, TCF4, CCDC92B, TMEM86B, SNTB1, SLC45A4, KRT19, CYP4F3, MAF, SLC2A2, TGM5, ZNF439, ATP1B1, HHEX, BOK, CASP4, ANKRD65, FGG, C1RL, RUNX1, NPC1L1, ART4, TNFRSF21, SLC22A3, FAM131B, APOL3, TREX2, CCNP, CLU, GRB7, IRS1, FGL1, MALRD1, TCEA3, SNORC, AKR1C3, PCDH19, SLC49A3, ENC1, MYO1G, ZNF462, CLDN4, FOXQ1, GATA3, JAML, PAQR9, IL18, GSTA2, ONECUT1, SLC17A7, FOXA2, CAMK2N1, FOXA1, ANXA9, GPX7, CACNA2D4, ABCC2, SLC39A5, NOVA2, PAQR8, SSTR5, SNURF, IGFL4, NEU4, B3GAT1, ABCB4, ACSM3, CPB2, ITPKB, RGN, SLC51B, PDGFRB, ADORA1, GSTA1, NR2F6, RASAL1, PLXNB3, DGKK, UGT2B10, NRROS, KNG1, HSH2D, FCGBP, CST3, OPLAH, MN1, TMED6, SLC13A5, ESYT3, MGMT, LYZ, SLC26A9, MOGAT1, CCR6, DNAJC22, GIPC2, ARSL, INS-IGF2, ORM2, CYP27A1, CACNG7, KLB, NKX2-2, TOR4A, ALDH3B1, CA8, FAM111A, AGT, EPM2AIP1, TNNI2, TRIM58, ENPEP, TIMP3, TRIM10, SH3TC1, PLAC8, TBC1D10C, FLNC, RBP5, EGR1, NECTIN4, NEURL1, TAGLN, HCAR1, IGSF10, PTGR1, PAEP, TNS3, PFKP, ANO9, APOF, TTC6, GCNT2, N4BP2L1, ABCG8, HNF4A, CFB, SCGN, LCTL, ZDHHC22, BICC1, IFITM3, NOS2, LIME1, DUSP2, PTCHD4, CD14, ZFPM2, KRTAP3-1, KIF26B, MAGEB2, SLC38A11, KDM5D, DPYSL4, GSAP, NCMAP, APOE, CGB2, ITGB7, SYPL2, ZFP82, CEACAM1, BCL6, ALDH1L1, HAVCR1, PPP1R3C, ZNF703, AXL, BHMT, ACSM5, DLX2, SEMA4G, MAL2, DACH1, UNC5CL, MYO7A, C2CD2, HKDC1, FAM111B, CSF3, AP1M2, ASGR1, H6PD, DTX4, KCNS3, BEST4, NFIL3, HOGA1, IL32, INHA, AMT, FST, LGALS3, HNF1A, SLC1A2, LGALS1, IGDCC3, ERLN, FITM1, CYP19A1, DHRS2, SLA2, HSD3B7, POU2AF1, DUSP6, EXOC3L4, FXYD6-FXYD2, GABRR3, SPTLC3, FGFR4, PLA2G12B, BCL2L1, ARHGEF5, TM4SF1, ZNF90, HGFAC, VSNL1, ZNF844, ADAMTS4, MT1G, SFRP1, RIN1, ARSD, RTN4R, CACNA2D2, CYP4F2, CA5A, CDX2, TUBB4A, CLDN6, UPB1, KANK1, TRIB1, CAVIN2, CGREF1, GPR119, EPHB6, NR1I2, SERPINA6, C1S, GJB1, FES, ACSM2B, OAS3, IL1R2, SLC16A3, TFPI, PCDHB2, LGR5, FREM1, AIFM3, ZC3H12D, ESRRG, SLC7A9, COL12A1, IL1RN, ETV5, TRIM71, WWC3, PLXNB1, CLDN11, SLC16A7, S100A6, CLDN1, TCF7L1, NQO1, MTTP, ZNF253, WNK4, PIPOX, UBD, CNTFR, KRT8, CLEC18A, ENO3, TOX3, MISP, DDX3Y, RPP25, SERPINA5, SNRPN, CIDEB, SLC23A1, MVP, PTPRD, PRNP, RTL6, SGSM1, ACY3, COL2A1, CX3CL1, UTF1, VWA1, SPATS2L, SLC6A14, DOK6, BARX1, SLC2A1, CIDEC, ADCY3, SLC5A11, IL34, HOXB5, RASD2, HOXC9, OR2I1, ABAT, PRKCG, EN2, MARVELD1, ERV3-1, PLEKHG6, SP9, GGT5, NT5E, SYT3, ACSS3, TMEM63C, C4A, PCSK9, EHD2, PCDHGB4, EPHB3, ARHGEF28, MST1, ABCB1, BPIFB2, C1orf116, OSR1, C8G, ARHGAP20, NAP1L5, EPB41L4A, CTSE, VWCE, TMBIM1
Column: pbio.3001522.s010.xlsx-Rab2A_overexpression_cell-1-DepSeq2_analysis_data
Caption: in S1 Supplemental Materials and Methods. The original RNA sequencing data are listed in **S1 RNA**  Original RNA sequencing data.(XLSX)  Click here for additional data file

Genes (1114): MAF, BOK, RGL3, BACE2, DGKG, HHEX, TRAM2, VIL1, F11, CACNA2D4, NT5E, MPZ, UBE2QL1, SCN1A, LYZ, PSME2, AFP, ALB, ABCB6, C20orf204, ZC3H12A, ZFPM2, RGMA, NEDD9, MAN1A1, CHST13, ZNF681, PTPRN2, GPT, TRPV2, C2orf72, FAT1, PLPPR1, OLFML2A, PVALB, OLFM1, CIDEC, DNAAF8, SLCO2B1, ZBTB7C, A2M, EMILIN1, NAGPA, IRF2, SPP1, CRTAC1, KCNS3, GJB1, ARHGEF5, ACSM3, AXIN2, TMEM106A, ZNF331, PSMB8, GSTA1, TMEM184A, COL1A1, ALDH4A1, MPV17L, MAOB, ITPKB, INA, TINAGL1, FAM111B, HOXD1, KIF19, FN1, NPTX1, C9orf152, IL7, ERLN, MBL2, RBP5, TRIB1, PDZK1, IL17RE, CPN2, ADAMTS4, MAMLD1, ANKRD65, SLC22A3, GABRR3, FOXF1, CRB3, MLH1, KLK1, CACNG7, PAEP, FNDC3B, SNORC, RTN4R, RINL, VNN1, RELN, COL2A1, HNF4A, CPPED1, DKK1, SLC38A11, FCER1G, RGN, TRIM71, BTBD16, CD14, SLC23A1, MYO7A, SOX9, MMD, ZBTB22, SIX2, GCNT2, EPHB2, HOXC9, CXCL5, DDC, CXXC4, BHMT, DEFB1, SLC5A11, TMC8, ZNF600, CLCN4, SLC8A1, MGST2, HCN2, ANKS4B, KALRN, SLC22A9, APOA4, GPR50, MARVELD1, SULT1A2, PRAF2, PLEKHG4B, EPAS1, SLC49A3, NOVA2, GLYCTK, CD74, F7, SYT9, PLAC8, MST1, EFCAB12, TGM5, P2RX5, LBX1, CCL16, CARD9, BCL2A1, SQOR, SLC7A9, RIN1, SCGN, MX2, RASGRF2, UNC93A, TNS3, LEMD1, GLIPR1, BICC1, TMEM130, ZG16B, VWA1, MYO1A, BHMT2, UTF1, ANXA4, DGKK, PCDHB16, SERPINA1, SP9, LPAR6, HOXC12, AOX1, PTP4A1, CEMIP2, HYAL1, HSH2D, SOCS1, CIMAP1B, SULT2A1, CELF2, PALMD, CNTFR, KCNV1, ARSL, BCAS1, TGFA, TBL1Y, HCAR3, C5, NOTCH3, KRT8, FGD1, LIF, NCMAP, GNMT, CBFA2T3, ARHGAP20, ARSB, SLC26A1, TCF4, UBD, NAP1L5, EVA1A, MYO1G, OPLAH, FERMT1, CRLF1, MOGAT1, POTEF, CLDN1, NYNRIN, SLA2, EN2, DPEP1, SERPIND1, SPMIP6, CLDN11, KRT18, ZDHHC22, BCL6, MSI1, PTCHD4, MOGAT3, SH3RF3, UNC13D, SLC22A7, GSAP, TGFBR2, RPS4Y1, CPED1, SERPINF2, KNG1, DUSP6, C6, SARDH, EFNA2, CAMK2N1, NR0B2, ZNF844, KRTAP3-1, TRIM58, SNURF, PRAG1, ATP10A, OSGIN1, RORC, ELK1, GALNT14, GRAP, DTX1, SPRY4, UTS2R, HPD, SLC5A5, SOAT2, APOA2, CD79A, APOC2, CLDN6, ONECUT1, CCND1, SPATA21, KRT15, GRAMD2B, ATP1B2, ESRRB, SLC19A3, CEMIP, PAQR9, GABRE, NPAS2, APOE, CLDN4, INHBC, CRMP1, DQX1, PIANP, FAM50B, ALDH1A1, CKMT2, RAB42, MT2A, CEBPD, CYB5A, LSAMP, SELENOP, NAV2, LGALS3, SLC22A11, PCDHGB4, SERPINC1, ORM1, CYP4F12, SNPH, VSNL1, CLIC3, CACNA1G, ATP1A3, SEC16B, MTTP, NFKBIZ, KIF26B, EPCAM, NFKBIA, ARHGEF28, SLC5A9, NES, GPX2, PHYHIPL, KCTD14, FTCD, FA2H, TBX1, RIPPLY1, LIPC, PCDH17, ASXL3, TAPBPL, DDO, SERPINB8, FOXQ1, BARX1, PLEKHG6, TMEM37, CCBE1, APOF, GLDC, SLC35D2, SLC1A2, SGSM1, TDRP, HOXB5, PON2, FABP1, FES, RHBDL2, DHRS2, OAS3, BATF, ELF3, IDH1, IGDCC3, AGT, ASB2, TGFBI, ZNF114, BPIFB2, MSC, HK1, TF, EPHB3, CGB2, NOS2, ENPP3, RPP25, PDX1, PITPNM2, HOGA1, LDLR, AMBN, PSMD5, TRHDE, DLK1, MSX2, CXCL2, SH3BP4, JAG2, LTBR, HAVCR1, ADCY3, CCNP, JMJD8, PTPRD, SLC7A8, EGR1, TOX3, NPC1L1, EIF1AY, IL18, ANKRD1, TMEM278, F10, RASSF4, HOXA7, PRR15L, KDM5D, NKX2-2, POU2AF3, GLB1L2, TBX4, TUBA8, HFE, SLC2A2, TNFSF13, ALDH1L1, CYP27A1, ANO9, PRNP, CSRP1, NQO1, EPDR1, DOK6, COL9A3, TCF7L1, IGFBPL1, TM4SF4, PHF24, FITM1, CD22, ITGB2, MVP, HOXB6, ZNF878, TMEM139, LRG1, CP, NAT8, KCNMB3, FZD5, ITGA10, SSTR5, FCGBP, ALDH3B1, FGG, LONRF2, PIEZO2, TNNI1, ZNF518B, ADORA1, EEF1A2, UGDH, ATP8B1, MATN3, MN1, DGAT2, SLC35A4, PDE6G, LGALS1, S100A6, APOL3, LMX1B, TAS1R1, SLC6A11, SOX18, IL1R2, CCL20, GPHA2, HRCT1, KPNA7, C8G, CLDN2, PRAP1, DPYSL5, H2BC12, NLGN4Y, LY6D, TESC, HNMT, FANCF, AGMAT, DYNLT4, SLC34A3, MT1G, S100A4, ANGPTL8, TTR, LDLRAD1, JAG1, SGK2, SERPINA10, GPR119, TFAP2A, GIPC2, CCDC152, DACH1, WWC3, SAT1, IL32, ZNF703, TOR4A, CAVIN2, INS-IGF2, SAA2-SAA4, FLNC, SLX1B, FAM78A, NKX2-5, C4A, PKP3, CYP4F22, SSTR3, S100A3, RHBG, KLHDC7A, CASP4, CPB2, MAGEB2, BTBD6, APOH, AGR2, AKR1C3, COL12A1, OAS1, CSF3R, MYOM3, MASP2, GGT5, IQSEC2, CPNE7, ESYT3, IRX6, EPHB6, SULT1A4, EXOC3L4, HEPACAM, KCNJ10, CTSA, SYNE4, VWCE, SLC6A2, UPB1, TNNI2, PLIN4, ADGRB1, ANXA13, ALX4, CHST2, IRS2, PCYT2, HOXC11, ATP2B2, PLXNB1, ZFP82, MIXL1, HLX, SP100, TBC1D3C, MALRD1, PLXNB3, PITPNM3, CCN2, APOC1, PAQR8, HOXC6, CPN1, CA5A, EPOP, MC1R, UNC5C, SYT3, C1orf116, CDX2, OR2I1, C8B, CYP4F11, DNAJC22, NEDD4L, SDC1, ACOX2, MPZL2, PIGZ, SFRP1, EMX2, ADCY5, MPP2, A1CF, AIFM3, PLP2, UNC5CL, RXFP4, SLC16A3, TNFSF12-TNFSF13, ZNF563, ANPEP, SLC26A9, FREM1, CACNA1B, APOL6, ADGRL1, BARX2, GLI2, SOWAHC, NR5A1, WNT5B, CPSF4L, LGR5, SLC6A17, AKR1B10, CSPG4, SPTB, BEST4, FXYD5, KCNJ12, CCR6, ABCG5, PRKCG, ASB4, COL9A2, CCDC184, PITX3, SHISA7, SH3RF2, FOXJ1, SUSD3, TCIM, HMX1, VASH1, CCKBR, SLC17A2, RIOX1, SULT1A3, OSR1, TNFRSF21, WNK4, GPX7, BMP4, ADGRG6, MAT1A, PRKCB, OBSCN, NRXN2, PROC, CILP2, LRRC4B, UGT2A3, PPP1R3C, DTX4, COL5A3, GMPR, PON3, FAM3B, POU2AF1, ADH6, NR1I2, COL6A1, EPB41L4A, PARP12, CGREF1, ABCG8, SNRPN, ERBB3, SUSD2, FBXO6, AMDHD1, HAP1, ITIH2, HAAO, ERRFI1, KISS1R, PLA2G12B, H6PD, TCEA3, EFHD1, SLC17A7, ESRRG, ARHGAP18, TTYH1, CSF3, FOXA1, NFATC2, PNMA6A, FOXA2, SSUH2, HSD3B7, C3, SESN3, CRIPTO, TNFRSF14, LCAT, CYP4F3, SP5, FILIP1L, FAM131B, TMEM132E, KLHDC9, GFRA3, GLUD1, UBA7, LCN2, FXYD6-FXYD2, IGSF21, ACSS3, KLB, FAM111A, AGFG2, HPR, RNASE4, NPM2, AQP11, IL11, SDC4, CEBPA, CRYZL2P-SEC16B, IGF2, EMILIN3, ASB9, CTHRC1, ERBB4, FBXO43, NWD2, NR1H4, CD68, ARSI, SLC13A5, FUT6, NEU4, TMPRSS9, PPL, BCL11A, CACNA2D2, MEST, LIME1, SLC2A1, CD248, TRNP1, FMO5, DPYSL3, SERPINA11, NKD1, APOA1, TNFAIP3, SMIM24, PLLP, MIOX, PRRT4, SEMA3B, LAD1, HKDC1, KANK1, MIA2, CYP19A1, TAT, MAP1A, AIFM2, CPA4, PHLDA1, ITGB7, STAP2, DNAJC15, SLC16A7, CXCL8, SERPINA7, HSPA1A, TRIM10, SH3TC1, UGT2B10, LEAP2, NFIL3, TAGLN3, GAS2, RTL5, KYNU, LGALS2, SLC51B, AMT, HOXC10, SYT14, PDGFRB, KCNN2, HOXB7, MYORG, ADGRG1, PARP10, APOC3, SLC7A10, MLKL, C2, PFKP, NXPH4, RGS3, TUBB3, ABAT, AZGP1, NCF2, S100A16, UGT2B7, SYPL2, TNFRSF10A, SP140L, CA9, DYRK1B, IL1R1, SAA4, EPM2AIP1, FXYD2, PKD1L2, TNNC2, MISP, PHOSPHO1, DUSP2, TMBIM1, SPTLC3, DPYSL4, SLC17A9, KANK4, ACSM2B, PTGR1, TLDC2, ZNF558, NOS3, GPER1, EHD2, HGD, ACSM5, APOM, ATP1B1, WNT3A, H3C3, PCSK9, MOGAT2, C1S, FGB, NFATC1, RNF43, CLEC18A, AXL, ART4, ELF5, CFI, IFITM3, KRT23, DNAH17, CST3, CEACAM1, ERV3-1, CRIP1, SFN, ZNF253, KCNN1, PAH, CIDEB, TLX2, FN3K, ZNF439, AR, IGFL4, PAMR1, PARP14, IL1RN, TNS4, TMEM45B, SULT1A1, RTN4RL1, CACNB3, SLC38A5, USP9Y, SERPINB1, PRR15, NEURL1, C8A, TAFA5, ABCC6, RTL6, MAGEL2, CLDN19, TUBB4A, THBS1, LGALS7, TMED6, PCDHB2, PRODH2, TIMP3, EPS8L2, PREX1, ANGPTL1, ANO3, GOLT1A, DCDC2, IGSF9, HOXB13, RNF149, MCTP2, CHDH, FAM124A, ATP2B3, CREB3L1, LAIR2, GRB7, SHANK2, CHRDL1, SLC6A14, CTSE, PKNOX2, ETV4, AREG, ASGR1, AOC3, TBC1D10C, ZNF544, PLEKHA6, XYLT1, NR2F6, TM4SF1, GSTA2, SLC45A4, TAGLN, LYPD2, PTPRZ1, LYPD1, FTL, KIF26A, C1RL, DNAH10, IL34, HEYL, ABCB4, MAB21L4, LHX2, JPH3, GPR85, ENPEP, KCNA2, PALD1, N4BP2L1, SLC39A14, TTC6, SLC2A9, CHADL, ASGR2, GFY, ZNF556, GSDMD, DRAM1, PLIN2, NINJ2, TREX2, CTSC, CYP1B1, PSD4, EPHA1, GATA3, GARIN5A, RIMS4, B3GAT1, MFNG, ZNF43, ESPN, SERPINA6, SCNN1A, S100A1, STMN2, TNK1, INPP5D, FGL1, ITGA7, ZNF90, DDX3Y, COL27A1, TSPAN18, SMLR1, ZC3H12D, SPHK1, SERPINA5, CYP2W1, KRT19, SORL1, FST, TRIM74, TSPAN8, SHANK1, PAX8, CYP21A2, AKR1B15, KIF1A, C4B, DLX2, MGMT, PIWIL2, FMNL3, LRFN1, GCKR, RASAL1, GAL3ST2, HOXA13, GNAO1, LCTL, ENC1, ST6GAL1, CYP4F2, PECR, GASK1B, PKLR, HLF, ID1, C4BPA, UPK3A, GSPT2, C4BPB, TAPBP, CLU, CTXND1, COL4A4, HNF1A, CPLX2, MUC15, APOL1, VASN, ABCC11, FREM2, CDH23, SRARP, ZNF626, FGA, ZFY, ACY3, CX3CL1, FGFR4, NAV1, JAML, HCAR1, ENO3, ZNF486, TNS2, MYL9, IL17RB, IRS1, HGFAC, SNTB1, ADAMTSL4, STAC2, KLHL14, FZD10, IFI35, PECAM1, ZNF625, LGALS7B, SCN5A, ETV5, MBOAT4, ADH4, EVPL, ABCB1, SEMA4G, CCDC154, TBC1D8, ARSD, SP110, TMEM63C, ZNF347, ORM2, CD81, SPATS2L, ANG, NPR2, NFE2, COL4A2, NRG2, GLTPD2, DIO1, FBXL7, SLC22A31, ANXA9, CTSZ, CNKSR1, AP1M2, OSMR, APOA5, EPO, SEMA7A, UNCX, ICAM1, MAL2, TFPI, C19orf33, IGSF23, INHA, CYP24A1, ABCC2, SHH, RASD2, AKR1D1, CA8, ZNF462, RARRES2, CALHM2, LINGO1, ULK4, RBM24, PCDHGB1, MDGA1, LDOC1, SLC39A5, MYADML2, SP6, HOXC8, NRROS, CFB, MGST1, IGSF10, ZNF69, LIPE, NECTIN4, SLC40A1, NOTUM, FAM114A1, PIPOX, ITGB5, ZNF595, BCL2L1, F5, BTBD19, RUNX1, C2CD2, TMEM86B, MIMS2, PCDH19, ZNF334, ACSL5, MT1E, GCNT3, GIPC3
Column: pbio.3001522.s010.xlsx-Rab2A_overexpression_cell-1-Unnamed_1
Caption: in S1 Supplemental Materials and Methods. The original RNA sequencing data are listed in **S1 RNA**  Original RNA sequencing data.(XLSX)  Click here for additional data file

Paper: PMC8809606 (part 1 of 2)
